Gene lists read by software from the paper's tables and supplementary files (Rummagene). Names were converted to human gene symbols, whatever the organism studied; row order is not kept.

Genes (7): CD19, CD22, CD34, CD38, CD58, IL3RA, PTPRC
Column: mjhid-16-1-e2024018.nxml-Table_1-Antigens; mjhid-16-1-e2024018.nxml-Table_2-Antigens; mjhid-16-1-e2024018.nxml-Table_3-Antigens; mjhid-16-1-e2024018.nxml-Table_4-Antigens

Paper: PMC10927233
